Paper: PMC3941941
Gene lists read by software from the paper's tables and supplementary files (Rummagene). Names were converted to human gene symbols, whatever the organism studied; row order is not kept.

Column: 1297-9716-45-22.nxml--Target
Caption: [17], except that the primers and annealing temperatures used were those indicated in Table **2**  PCR primer pairs and reaction conditions used in the work described in this paperIL-1βIL-4IL-6IL-8IL-10IL-12AIL-12BIL-18Interferon βTNFαTGFβInterferon γGAPDHSDHAG6PDH
Genes (9): GAPDH, H6PD, IL10, IL12A, IL12B, IL18, IL4, IL6, SDHA
